Paper: PMC10928543
Source: Rummagene, which extracts columns of genes from supplementary tables. Genes are given as human symbols even where the study used another organism, and not in the table's order.

Column: jamaneurol-e240017-s001.pdf-1-CXCL10
Genes (6): CXCL13, CHI3L1, CCL19, GFAP, CXCL12, LCN2

Column: jamaneurol-e240017-s001.pdf-1-CXCL10_1
Genes (5): CXCL13, GFAP, CCL19, CXCL12, CHI3L1

Column: jamaneurol-e240017-s001.pdf-8-Unnamed_0
Genes (5): B2M, CHIT1, SERPINA3, CHI3L1, CD44
